Source: Rummagene, which extracts columns of genes from supplementary tables. Genes are given as human symbols even where the study used another organism, and not in the table's order.

Genes (2116): A2M AAMDC ABCA6 ABCA9 ABCB10 ABCG2 ABHD11 ABHD17C ABHD2 ABHD5 ABLIM1 ABTB2 ACAA1 ACAA2 ACACA ACADM ACADSB ACADVL ACAP1 ACAP3 ACE ACKR1 ACOD1 ACOT1 ACOT4 ACOX2 ACSM3 ACSS1 ACTN1 ACTR3C ACVR1B ACVR2A ACVRL1 ADA2 ADAM17 ADAM19 ADAM28 ADAM9 ADAMTS10 ADAMTS14 ADARB1 ADCY1 ADCY4 ADGRA3 ADGRE5 ADIRF ADPGK ADPRS ADRA1B ADRA2B ADTRP AFAP1L1 AFAP1L2 AFF2 AGER AGO3 AGPAT5 AHCYL1 AHI1 AHRR AIDA AIF1 AIFM2 AIMP2 AK1 AK2 AK3 AK8 AKAP11 AKAP13 AKIP1 AKIRIN1 AKR1B1 AKR1C2 AKT1S1 ALAS1 ALCAM ALDH16A1 ALDH18A1 ALDH1A2 ALDH1A3 ALDH2 ALDH5A1 ALG2 ALMS1 ALOX15 ALOX15B ALPK2 ALPL AMFR AMIGO2 AMOT AMPH AMZ2 ANG ANGPT4 ANK1 ANK2 ANKH ANKMY2 ANKRD12 ANKRD28 ANKRD29 ANKRD33B ANKRD37 ANKRD6 ANKS6 ANO10 ANO9 ANPEP AOC1 AOC3 AP1S1 AP2A2 AP3B2 AP3S2 APBB2 APCDD1L APLP2 APMAP APOBEC3A APOBEC3D APOBEC3G APOBEC3H APOC1 APOD APOE APOL2 APPL2 AQP3 AQP9 ARFGAP2 ARFGEF3 ARHGAP12 ARHGAP18 ARHGAP19 ARHGAP27 ARHGAP31 ARHGAP35 ARHGAP4 ARHGAP5 ARHGAP6 ARHGAP9 ARHGEF12 ARHGEF15 ARHGEF28 ARHGEF40 ARHGEF7 ARL4A ARL4C ARL6IP1 ARMC6 ARMCX1 ARMCX2 ARMH4 ARNT2 ARPIN ARRB1 ARRDC2 ARSB ASAP1 ASAP2 ASB2 ASGR2 ASPSCR1 ASTN2 ASXL2 ATAD2B ATF1 ATG13 ATG3 ATOSB ATP1A1 ATP1A4 ATP1B1 ATP2B1 ATP2B4 ATP6V1D ATP6V1E1 ATP6V1G1 ATP6V1H ATP8B2 ATP9A ATXN3 ATXN7L3B AUTS2 B2M B3GALT6 B3GNT2 B4GALT4 B4GALT6 BACE1 BAG3 BAHCC1 BASP1 BCAM BCAR1 BCL2A1 BCL2L11 BCL2L14 BCL9L BCORL1 BCS1L BEGAIN BEX1 BEX3 BHLHE41 BICDL1 BIN3 BLNK BMP1 BMP2 BMP6 BNIP3L BOP1 BRICD5 BRIP1 BRMS1L BRWD3 BTBD2 BTBD7 BTF3L4 BTG1 BTN3A2 BUB3 BUD13 BUD23 C11orf96 C14orf132 C19orf12 C1QA C1QB C1QC C1QL2 C1orf115 C1orf21 C21orf58 C2CD2 C2orf92 C9orf72 C9orf78 CA11 CA12 CA2 CACNA1G CACNB3 CACNB4 CADM1 CALCR CALCRL CAMK1D CAMK2D CAMKK2 CAMSAP2 CAPN11 CAPN2 CAPN5 CARD9 CARMIL1 CARNS1 CASC3 CASP7 CASS4 CAT CATSPER1 CAVIN1 CBFB CBL CBR1 CBX5 CBX6 CC2D2A CCDC138 CCDC170 CCDC184 CCDC57 CCDC71L CCDC80 CCDC85C CCL13 CCL18 CCL22 CCL24 CCL28 CCL7 CCN2 CCND1 CCND2 CCNDBP1 CCNY CCR2 CCR5 CCR7 CCSER1 CD14 CD163L1 CD164 CD1C CD1D CD1E CD200 CD200R1 CD209 CD24 CD276 CD2AP CD300A CD4 CD52 CD55 CD69 CD74 CD82 CD86 CDC14B CDC42EP5 CDH23 CDK18 CDK20 CDKN1B CDKN1C CDKN2A CDR2L CDS1 CDX2 CEBPA CECR2 CELSR1 CENPN CENPV CEP131 CEP135 CEP68 CEP70 CERK CES3 CETP CFAP161 CFAP36 CFAP410 CFAP73 CFH CHAMP1 CHDH CHEK1 CHI3L1 CHI3L2 CHMP3 CHMP4B CHMP4C CHRAC1 CHRNA7 CHST3 CHST4 CHST7 CIART CIITA CILP2 CITED4 CKAP2 CKB CLC CLCF1 CLCN1 CLCN5 CLCN6 CLDN1 CLDN12 CLDN19 CLEC10A CLEC1A CLEC4A CLEC4D CLEC4G CLEC5A CLEC7A CLIC5 CLIC6 CLK2 CLSPN CLSTN1 CLSTN3 CLTB CLU CMIP CMKLR1 CMTM8 CNDP2 CNIH4 CNKSR3 CNRIP1 CNTNAP2 COBL COCH COL18A1 COL22A1 COL24A1 COL4A1 COL4A2 COL4A4 COL5A3 COL6A1 COL6A2 COL7A1 COL9A2 COLGALT2 COLQ COPS6 COQ10A COQ10B COQ7 CORO2A CPD CPEB1 CPEB4 CPED1 CPM CPNE4 CPPED1 CPSF6 CPT2 CPVL CR1 CR1L CRABP2 CRACDL CREB5 CREBBP CREBL2 CRIM1 CRKL CROCC CRTC3 CSF1R CSF2 CSF2RA CSGALNACT1 CSNK2B CST2 CST3 CST6 CST7 CSTA CSTF1 CSTF2T CTBP2 CTDSP1 CTDSPL CTNNA1 CTNND1 CTSA CTSC CTSV CTSZ CTTN CTTNBP2 CUL7 CUX1 CWF19L1 CXCL12 CXCR1 CXCR2 CXCR5 CXXC5 CYB561 CYB5A CYGB CYP19A1 CYP27B1 CYP2R1 CYP2S1 CYP2U1 CYREN CYSTM1 CYTL1 DAAM1 DAAM2 DAB2IP DACT1 DAPK1 DAZAP2 DBI DBN1 DCAF11 DCAF6 DCAF7 DCANP1 DCHS1 DCLRE1B DCLRE1C DCPS DCSTAMP DCUN1D4 DDAH2 DDIT4 DDO DDX24 DDX27 DDX39A DDX39B DDX51 DEF6 DEGS1 DENND1A DENND2B DENND2D DENND4B DERL3 DEXI DGCR8 DGKD DHDDS DHRS11 DHRS3 DHRS4 DHRS4L2 DHRS9 DIMT1 DIS3L2 DIXDC1 DLD DLG4 DLGAP4 DLL4 DLX4 DMPK DMWD DNAH1 DNAH8 DNAI4 DNAJC5B DNAJC6 DNASE1L3 DNASE2B DNLZ DNM1 DNMT1 DNTTIP1 DOCK1 DOCK11 DOCK2 DOCK3 DOCK6 DOK2 DOK4 DPH5 DPH6 DPM3 DPY19L1 DPYSL2 DRAP1 DRGX DSG2 DSP DTX1 DUOX1 DUOX2 DUOXA1 DUS3L DUSP1 DUSP14 DUSP18 DUSP4 DUSP8 DUT DVL2 DYNC2LI1 DYRK3 E2F3 ECM1 EDA EDN1 EEF1AKMT3 EEF2K EEFSEC EFCAB5 EFHD2 EFR3B EGFL7 EGLN3 EGR1 EI24 EIF2AK3 EIF2B4 EIF3K EIF5 ELMO1 ELOVL7 EMC7 EML4 EMP3 ENC1 ENDOD1 ENDOU ENHO ENO2 ENO3 ENPP2 ENPP4 ENPP6 ENTHD1 ENTREP1 EPB41L1 EPB41L3 EPB41L4A EPDR1 EPHA10 EPHB1 EPHX2 EPS8 ERF ERGIC1 ERLEC1 ERLIN1 ERMP1 ERP29 ERVK3-1 ESAM ESCO2 ETNK2 ETS2 ETV3L ETV6 EVI5 EXOC3 EXOC3L1 EXTL2 EYA3 F13A1 F3 FABP4 FADS1 FAHD1 FAHD2B FAIM FAM110A FAM111B FAM117A FAM124A FAM135B FAM149B1 FAM20A FAM219A FAM241A FAM76A FAM89A FANCC FANCE FAR2 FASTKD5 FBP1 FBXO15 FBXO16 FBXO21 FBXO32 FBXO4 FBXO44 FBXW4 FCER2 FCF1 FCGR1A FCGR2A FCGR2B FCMR FCRL6 FDX1 FERRY3 FES FGD3 FGD5 FGGY FGL2 FH FHL1 FKBPL FLNB FLOT2 FLT1 FMNL1 FMOD FN1 FNDC3A FNDC3B FNDC5 FOLR2 FOSL2 FOXN3 FOXO3 FOXP4 FPR2 FPR3 FRMD3 FRRS1 FSD1L FSTL1 FSTL3 FTO FUT1 FZD2 FZD3 FZD6 G3BP1 GABBR1 GABRA4 GADD45GIP1 GAL GAL3ST4 GALM GALNT11 GALNT12 GALNT2 GALNT6 GAREM2 GAS2L1 GASK1A GATM GBA1 GBP2 GCHFR GCNT1 GEM GFPT2 GFRA2 GGCX GGT1 GGT5 GGTA1 GHITM GIMAP1 GIMAP4 GIMAP7 GINM1 GLDN GLI3 GLIS2 GLP2R GLRX GLRX3 GLUL GM2A GNA11 GNA15 GNAQ GNE GNS GPA33 GPAT2 GPC4 GPD1 GPER1 GPHN GPR141 GPR155 GPR157 GPR162 GPR171 GPR27 GPR35 GPR68 GPRIN3 GPT GPX3 GRAMD1A GRAMD2B GRAMD4 GREM1 GRHL1 GRHL3 GRIN1 GRIN3B GRK5 GRSF1 GSAP GSK3B GSN GSTO1 GTF2E2 GTPBP3 GTSF1 GUCA1A GUCY1B1 GUSB GYPC H1-2 H2AC13 H2AC6 H2BC12 H2BC15 H2BC4 H2BC5 H3C10 H3C4 H3C6 H4C8 H6PD HAAO HACD2 HACD4 HADHA HAUS7 HCAR2 HCAR3 HCK HDAC4 HDAC9 HDDC2 HDDC3 HDGF HDGFL3 HDHD3 HDHD5 HECA HELLS HERC3 HES1 HES2 HES6 HEXA HEXB HGSNAT HHAT HIBADH HIC2 HIP1 HIPK1 HIPK2 HIRA HIRIP3 HIVEP2 HK3 HLA-B HLA-C HLA-DMA HLA-DOA HLA-DPA1 HLA-DPB1 HLA-DQA1 HLA-DQB1 HLA-DRA HLA-DRB1 HLA-DRB5 HM13 HMBOX1 HMG20A HMG20B HMGN3 HMOX1 HNMT HNRNPUL2 HOPX HOXB9 HPGD HPN HR HRH4 HS3ST2 HSD17B10 HSD17B4 HSD3B7 HSDL2 HSF4 HTRA4 HUS1 IARS1 ICA1 ICMT ID2 IDO1 IDO2 IFFO1 IFI16 IFNG IFNGR1 IFNLR1 IFRD1 IGF1 IGF2BP2 IGFBP3 IGFBP4 IGFBP6 IGSF3 IL12A IL12B IL15 IL15RA IL16 IL1R1 IL1R2 IL23A IL27RA IL3RA IL40 IL6R ILF3 INAVA INPP4B INPP5D INPP5F INPP5J INSM1 INTS6L INTS9 IPCEF1 IRF2 ISL2 ISLR ISYNA1 ITFG1 ITFG2 ITGA10 ITGA11 ITGA3 ITGA6 ITGAE ITGB3 ITGB7 ITGB8 ITPRIP ITPRIPL1 IZUMO4 JAK1 JAK3 JAML JUP KANK3 KAT2B KAT6A KAT7 KAT8 KBTBD6 KBTBD7 KCNE3 KCNJ2 KCNQ4 KCTD17 KCTD9 KDM3B KDM5B KDM7A KIAA1143 KIAA1191 KIAA1217 KIAA1328 KIF13B KIF21A KIF2A KIF2C KIF3A KIF3B KIF3C KIFC2 KIR2DL4 KITLG KLF11 KLF13 KLHL12 KLHL22 KLHL6 KLK4 KMT2E KNDC1 KRT79 KYAT1 L3MBTL2 L3MBTL4 LACC1 LAMA3 LAMB1 LAMB2 LAMC1 LAMC2 LAMP1 LAMTOR4 LAP3 LASP1 LDB1 LDHB LDLRAD4 LDLRAP1 LGALSL LGMN LHFPL6 LIF LILRA1 LILRA2 LILRB2 LILRB5 LIMCH1 LIMD2 LIMK2 LIN52 LINGO1 LINS1 LIPG LIX1L LMAN1 LMBRD1 LMNA LMNTD2 LMTK1 LONRF3 LPAR2 LPAR3 LPAR5 LPAR6 LPCAT3 LPL LRCH1 LRFN1 LRG1 LRP5 LRRC28 LRRC37A3 LRRC37B LRRC61 LRRC75A LRRC8A LRRC8C LRRFIP2 LSM14B LSM7 LST1 LTB LUC7L2 LY6G5B LY75 LYNX1 LYRM7 LYSMD1 MACC1 MAD1L1 MAD2L2 MAF MAFA MAFF MAMDC4 MAML3 MAN2A2 MAN2B2 MANEAL MAP1LC3A MAP1LC3B MAP1LC3B2 MAP2K7 MAP3K2 MAP3K7CL MAP4K1 MAP4K3 MAP4K5 MAPK13 MAPKAPK2 MAPKAPK5 MAPKBP1 MARCHF1 MARCHF9 MAST4 MATCAP1 MAZ MB21D2 MBTD1 MCFD2 MCTP2 MCUR1 MDC1 MDFIC MDGA1 MDH1 MDM4 ME1 MEAK7 MECR MED20 MED26 MEGF6 MEIS1 MELTF MESD MET METTL1 METTL9 MEX3B MFGE8 MFHAS1 MFNG MFSD12 MFSD2A MGAT3 MGAT4A MGLL MICA MICAL2 MICAL3 MICALL1 MID2 MIMS2 MIPEP MKKS MKNK1 MLH1 MLH3 MLLT11 MLLT6 MLXIPL MMD MME MMP16 MMP2 MMP25 MMP7 MMP8 MMP9 MOB3B MOB3C MORC2 MORN4 MOSPD1 MPC1 MPC2 MPEG1 MPLKIP MPP7 MPPED2 MRAS MREG MRGPRF MRI1 MRPL50 MRPS15 MS4A4A MS4A4E MS4A6A MSANTD1 MSL2 MSL3 MSR1 MSRB1 MST1R MT1E MT1F MT1G MT1M MT1X MT2A MTA3 MTARC1 MTCL2 MTFR1 MTHFS MTMR14 MTO1 MTPN MTUS1 MTX1 MUCL1 MVB12B MVD MXI1 MXRA7 MYB MYCL MYDGF MYEF2 MYH10 MYL6B MYL9 MYLIP MYLK3 MYO10 MYO15A MYO1G MYO6 MYO7B MYOF MYOZ1 MYRF MYZAP N4BP2L1 NAA25 NAAA NAIP NANS NAV1 NAV2 NBEAL2 NCAPD2 NCEH1 NCK2 NCKAP1 NCKAP5 NCKIPSD NDE1 NDRG2 NDST2 NDUFA12 NDUFB3 NDUFS5 NEB NEDD4L NEFH NEIL1 NEK6 NELFE NEO1 NEXMIF NFATC2 NFE2L3 NFIA NFIC NFIX NFXL1 NHERF2 NHLRC3 NICN1 NIM1K NINJ1 NIPAL1 NIPAL3 NISCH NKX3-1 NMB NME8 NMNAT3 NOD1 NOD2 NOL3 NOMO1 NOTCH1 NPM3 NPW NRBP1 NRF1 NRG2 NRG4 NRM NRP1 NRP2 NSD2 NSF NSMCE1 NSMF NSUN4 NSUN6 NT5DC1 NTN1 NTRK2 NUAK2 NUDT1 NUDT10 NUDT3 NUDT4 NUP153 NUP210 NUP35 NUP85 NUP93 NXF3 NXPE3 OAZ3 OCRL OGT OLFM2 OLFML2B OLFML3 OLR1 OPA3 OPHN1 OPTN ORC6 OSBPL2 OSBPL3 OSBPL5 OSBPL6 OSBPL9 OTULINL OVOL1 OXER1 OXTR P2RY14 P2RY6 P3H1 P3H2 P3H3 P4HTM PACS1 PAK1 PALD1 PALLD PAM PAPLN PAPSS1 PAQR4 PAQR7 PAQR8 PARD6B PARL PARP11 PATL1 PATL2 PATZ1 PBX1 PBX2 PBX4 PC PCCA PCDHGA10 PCDHGC3 PCGF2 PCNT PCNX2 PDCD1LG2 PDE1B PDE4A PDE4D PDE6B PDE6G PDE7A PDE8A PDGFA PDGFRA PDHX PDLIM2 PDP1 PDX1 PDZRN4 PEAK1 PECR PEG10 PEPD PER1 PERP PEX19 PFKM PGF PGM2 PGM5 PHF14 PHF2 PHF8 PHKA1 PHLDA1 PHLDA3 PHLPP2 PHYHD1 PI3 PI4K2A PI4KB PIGB PIGK PIK3C2B PIK3R3 PIM1 PIM2 PINLYP PIP4K2C PIP4P2 PITPNM2 PKD1L1 PKIB PKIG PLAAT3 PLAAT4 PLAC8 PLAU PLCG1 PLD4 PLEK PLEK2 PLEKHG1 PLEKHG3 PLEKHG5 PLIN4 PLK3 PLPBP PLPP1 PLTP PLXNA1 PLXNB2 PMEPA1 PMPCB PNPLA3 PNPLA4 PODXL POFUT1 POFUT4 POGZ POLA2 POLE POLR2H POMGNT1 POP5 POU2F2 POU6F1 PPARG PPFIA3 PPIC PPIL2 PPM1D PPM1F PPM1N PPP2R1B PPP2R3A PPP2R5B PPP3CA PPRC1 PPTC7 PQBP1 PRDM1 PRDM4 PRDM8 PREX2 PRKAA1 PRKACA PRKCA PRKD1 PRKD3 PRKRA PROC PROS1 PRPF19 PRPF38A PRR11 PRR5L PRRG2 PRRX1 PRSS22 PRUNE1 PRXL2A PRXL2C PSMD12 PTAFR PTBP2 PTCH2 PTCRA PTGES PTGES3 PTGR1 PTK2 PTK2B PTPN1 PTPN12 PTPN13 PTPRA PTPRC PTPRE PTPRG PTPRM PTPRU PUM2 PXDC1 PXK PXMP4 QPRT R3HCC1 RAB11FIP4 RAB1A RAB39A RAB3B RAB3IL1 RAB5A RABEPK RABL3 RAD51AP1 RADIL RAG1 RAI14 RALGAPA2 RAMP1 RAMP2 RANGRF RAP1GDS1 RAP2C RAPGEF1 RAPGEF3 RAPH1 RASAL1 RASGRP4 RASL10A RASL11A RB1 RBFOX2 RBM11 RBM15 RBM15B RBM33 RBM38 RBMS2 RCBTB2 RCC2 RCCD1 RCL1 RCN1 RCN3 RCOR3 RCSD1 RDX RELL2 REM1 REPS2 RETREG1 RGL1 RGL3 RGS1 RGS10 RGS12 RGS18 RGS3 RGS9 RHOBTB2 RHOU RHPN1 RIC1 RINL RMC1 RMDN2 RMDN3 RNASE1 RNASE4 RNASEH1 RNASEL RND3 RNF11 RNF121 RNF144B RNF166 RNF169 RNF207 RNF24 RNF38 RNF41 RNMT ROR1 RPL21 RPP14 RPP25 RPP30 RPRD1A RPS13 RPS6KA1 RPS6KA3 RRAGD RRP1B RRP8 RTEL1 RTL5 RTN1 RTN2 RTN3 RTN4 RUFY1 RUFY4 RWDD2A RXRA S100A13 S100A16 S100B S1PR1 S1PR2 SACK1G SAMD1 SAMM50 SART1 SAV1 SCARA3 SCARB1 SCARF1 SCCPDH SCD5 SCG3 SCIMP SCIN SCN11A SCN1B SCN3A SCN9A SCPEP1 SCRN1 SCUBE1 SCUBE2 SCUBE3 SDC1 SDHA SDHAF1 SDK1 SDSL SEC14L5 SEC24A SEC61B SECISBP2L SEL1L SEL1L3 SELENON SELENOP SEMA3A SEMA3C SEMA3F SEMA4A SEMA4C SEMA6A SEMG1 SEMG2 SEPTIN11 SERP1 SERPINB1 SERPINB7 SERPINE1 SERPINE2 SERPINF1 SETBP1 SETD5 SETDB1 SETMAR SFRP4 SFXN1 SGPL1 SGSM2 SH2D3A SH3BGRL2 SH3BP2 SH3BP4 SH3PXD2A SH3PXD2B SH3TC1 SHANK3 SHISAL1 SHROOM2 SIAE SIGLEC10 SIL1 SIM2 SIPA1L3 SIRPB1 SIRPD SIT1 SIX1 SIX5 SKA2 SKI SKIC8 SLAMF8 SLAMF9 SLC12A9 SLC1A2 SLC1A4 SLC1A5 SLC22A23 SLC25A4 SLC25A48 SLC2A13 SLC2A3 SLC2A5 SLC30A3 SLC35A4 SLC35A5 SLC35D4 SLC35G1 SLC37A1 SLC39A11 SLC39A6 SLC39A9 SLC40A1 SLC41A1 SLC43A2 SLC44A2 SLC45A1 SLC45A3 SLC46A3 SLC4A8 SLC51B SLC5A6 SLC67A2 SLC6A12 SLC71A2 SLC7A11 SLC7A2 SLC8A1 SLC9A2 SLC9B2 SLCO2B1 SLCO4C1 SLITRK4 SLPI SMAD3 SMAD7 SMARCD2 SMG7 SMG9 SMIM10 SMIM13 SMIM14 SMOX SMPD1 SMPD3 SMURF2 SMYD2 SNAP23 SNN SNRNP40 SNRPF SNTB1 SNU13 SNX19 SNX20 SNX25 SNX29 SNX3 SNX8 SORBS1 SORBS3 SORT1 SOX4 SOX5 SPAG9 SPARC SPATA18 SPATS2 SPECC1 SPEF2 SPG21 SPHK1 SPIN2B SPINT1 SPIRE2 SPMIP4 SPOCD1 SPOCK1 SPON2 SPP1 SPRED1 SPRY2 SPSB1 SPTAN1 SPTBN1 SRCIN1 SRFBP1 SRGN SRI SRPRA SSBP2 SSBP3 SSPN SSRP1 ST13 ST14 ST3GAL1 ST3GAL2 ST3GAL6 ST6GALNAC4 ST6GALNAC6 ST8SIA1 ST8SIA4 STAB1 STAC STARD10 STEAP4 STK11IP STK26 STK32C STK38 STK4 STMN1 STMN3 STPG1 STRIP2 STX18 STX1B STYX SUCNR1 SULF2 SUPT6H SVIL SYNGR1 SYNJ2 SYNM SYNPO SYP SYT6 TAB2 TAF1 TAF1L TAF3 TAF4B TAGLN2 TAMALIN TANGO6 TASL TATDN3 TBC1D1 TBC1D10A TBC1D10C TBC1D14 TBC1D2B TBC1D4 TBC1D5 TBC1D8 TBC1D9 TBCEL TBL1X TBL2 TBX21 TCEAL8 TCEAL9 TCF4 TCHH TCN2 TCTA TCTN2 TDRD9 TDRKH TENT5A TET2 TET3 TEX10 TEX2 TEX30 TFAP2C TFE3 TFPI2 TFRC TG TGFB1I1 TGFBI TGM1 TGM2 THBS3 THEM4 THOC6 TIAM2 TIE1 TIFAB TIGAR TIMELESS TIMM44 TIMP1 TIMP4 TIPE3 TJP1 TJP3 TK2 TLCD2 TLE1 TLN2 TLNRD1 TLR2 TLR6 TM2D2 TMC6 TMC8 TMED3 TMED4 TMEM114 TMEM117 TMEM130 TMEM135 TMEM139 TMEM144 TMEM150B TMEM150C TMEM200A TMEM216 TMEM218 TMEM229B TMEM236 TMEM248 TMEM254 TMEM255B TMEM266 TMEM38B TMEM39A TMEM39B TMEM45B TMEM47 TMEM53 TMEM63A TMEM71 TMEM91 TMIGD3 TMOD1 TMT1A TMT1B TMTC2 TNFAIP1 TNFRSF18 TNFRSF1A TNFRSF21 TNFRSF4 TNFSF15 TNFSF18 TNFSF4 TNFSF9 TNN TOGARAM2 TOPORS TOR1A TP53 TPM1 TPM2 TPST1 TRA2B TRAF3 TRAF3IP2 TRAM2 TREM1 TREM2 TREML1 TRIM10 TRIM15 TRIM21 TRIM27 TRIM3 TRIM52 TRIM54 TRIM58 TRIM6 TRIO TRIP10 TRIP6 TRIQK TRPA1 TRPM4 TRPS1 TSC22D1 TSEN15 TSFM TSHZ3 TSKS TSPAN11 TSPAN12 TSPAN13 TSPAN15 TSPAN17 TSPAN3 TSPAN7 TTC28 TTC39A TTC8 TUBB3 TUFT1 TXLNB TXNDC11 TXNDC16 TYW1 UBAC1 UBB UBE2G1 UBP1 UBXN2A UBXN2B UCHL1 UCP2 UCP3 UFD1 UFSP2 ULK2 UNC5B UNC5C UNG UPB1 UPP1 UQCC3 UQCC6 UROD USP11 USP19 USP2 USP24 USP35 USP39 USP49 USP6NL USP9X USPL1 VASH1 VASP VAT1L VCAM1 VCF2 VDR VEGFA VENTX VHL VIM VKORC1L1 VMA22 VMO1 VNN2 VPS37A VPS45 VSIR VSTM2L VSTM4 VSX2 VWA5A VWA7 VWCE WAS WDFY2 WDR33 WDR70 WDR74 WDR81 WDR89 WDR91 WEE1 WFDC1 WHRN WSCD2 WWC3 WWTR1 XKR3 XKR4 XPA XPNPEP2 XPO6 XPO7 XYLT2 YBX3 YRDC YWHAQ YY1 ZBED1 ZBED5 ZBTB3 ZBTB40 ZBTB43 ZBTB46 ZBTB48 ZC3H18 ZCCHC24 ZCCHC7 ZDHHC1 ZDHHC18 ZDHHC19 ZDHHC3 ZDHHC9 ZEB2 ZFAND2A ZFAND2B ZFAND4 ZFP14 ZFP28 ZFP3 ZFTA ZFYVE21 ZIK1 ZKSCAN4 ZMIZ1 ZMIZ2 ZMYM3 ZNF100 ZNF121 ZNF16 ZNF184 ZNF2 ZNF211 ZNF217 ZNF227 ZNF26 ZNF264 ZNF274 ZNF284 ZNF304 ZNF317 ZNF331 ZNF333 ZNF334 ZNF347 ZNF354A ZNF354B ZNF382 ZNF383 ZNF417 ZNF418 ZNF428 ZNF432 ZNF467 ZNF473 ZNF48 ZNF507 ZNF512 ZNF516 ZNF521 ZNF529 ZNF549 ZNF551 ZNF555 ZNF559 ZNF562 ZNF569 ZNF570 ZNF585A ZNF585B ZNF606 ZNF624 ZNF641 ZNF652 ZNF671 ZNF672 ZNF692 ZNF699 ZNF701 ZNF704 ZNF705A ZNF71 ZNF710 ZNF736 ZNF738 ZNF746 ZNF792 ZNF8 ZNF800 ZNF891 ZSCAN16 ZSCAN18 ZSCAN22 ZSCAN25 ZSWIM5
Column: Table_3.XLSX-Stimulation_CXCL4-moDC_vs_moDC-Unnamed_0
Caption: Click here for additional data file

Genes (2120): A2M AAMDC ABCA6 ABCA9 ABCB10 ABCG2 ABHD11 ABHD17C ABHD2 ABHD5 ABLIM1 ABTB2 ACAA1 ACAA2 ACACA ACADM ACADSB ACADVL ACAP1 ACAP3 ACE ACKR1 ACOD1 ACOT1 ACOT4 ACOX2 ACSM3 ACSS1 ACTN1 ACTR3C ACVR1B ACVR2A ACVRL1 ADA2 ADAM17 ADAM19 ADAM28 ADAM9 ADAMTS10 ADAMTS14 ADARB1 ADCY1 ADCY4 ADGRA3 ADIRF ADORA3 ADPGK ADPRS ADRA1B ADRA2B ADTRP AFAP1L1 AFAP1L2 AFF2 AGER AGO3 AGPAT5 AHCYL1 AHI1 AHRR AIDA AIF1 AIFM2 AIMP2 AK1 AK2 AK3 AK8 AKAP11 AKAP13 AKIP1 AKIRIN1 AKR1B1 AKR1C2 AKT1S1 ALAS1 ALCAM ALDH16A1 ALDH18A1 ALDH1A2 ALDH1A3 ALDH2 ALDH5A1 ALG2 ALMS1 ALOX15 ALOX15B ALPK2 ALPL AMFR AMIGO2 AMOT AMPH AMZ2 ANG ANGPT4 ANK1 ANK2 ANKH ANKMY2 ANKRD12 ANKRD28 ANKRD29 ANKRD33B ANKRD37 ANKRD6 ANKS6 ANO10 ANO9 ANPEP AOC1 AOC3 AP1S1 AP2A2 AP3B2 AP3S2 APBB2 APCDD1L APLP2 APMAP APOBEC3A APOBEC3D APOBEC3G APOBEC3H APOC1 APOD APOE APOL2 APPL2 AQP3 AQP9 ARFGAP2 ARFGEF3 ARHGAP12 ARHGAP18 ARHGAP19 ARHGAP27 ARHGAP31 ARHGAP35 ARHGAP4 ARHGAP5 ARHGAP6 ARHGAP9 ARHGEF12 ARHGEF15 ARHGEF28 ARHGEF40 ARHGEF7 ARL4A ARL4C ARL6IP1 ARMC6 ARMCX1 ARMCX2 ARMH4 ARNT2 ARPIN ARRB1 ARRDC2 ARSB ASAP1 ASAP2 ASB2 ASGR2 ASPSCR1 ASTN2 ASXL2 ATAD2B ATF1 ATG13 ATG3 ATOSB ATP1A1 ATP1A4 ATP1B1 ATP2B1 ATP2B4 ATP6V1D ATP6V1E1 ATP6V1G1 ATP6V1H ATP8B2 ATP9A ATXN3 ATXN7L3B AUTS2 B2M B3GALT6 B3GNT2 B4GALT4 B4GALT6 BACE1 BAG3 BAHCC1 BASP1 BCAM BCAR1 BCL2A1 BCL2L11 BCL2L14 BCL9L BCORL1 BCS1L BEGAIN BEX1 BEX3 BHLHE41 BICDL1 BIN3 BLNK BMP1 BMP2 BMP6 BNIP3L BOP1 BRICD5 BRIP1 BRMS1L BRWD3 BTBD2 BTBD7 BTF3L4 BTG1 BTN3A2 BUB3 BUD13 BUD23 C11orf96 C14orf132 C19orf12 C1QA C1QB C1QC C1QL2 C1orf115 C1orf21 C21orf58 C2CD2 C2orf92 C9orf72 C9orf78 CA11 CA12 CA2 CACNA1G CACNB3 CACNB4 CADM1 CALCR CALCRL CAMK1D CAMK2D CAMKK2 CAMSAP2 CAPN11 CAPN2 CAPN5 CARD9 CARMIL1 CARNS1 CASC3 CASP7 CASS4 CAT CATSPER1 CAVIN1 CBFB CBL CBR1 CBX5 CBX6 CC2D2A CCDC138 CCDC170 CCDC184 CCDC57 CCDC71L CCDC80 CCDC85C CCL13 CCL18 CCL22 CCL24 CCL28 CCL7 CCN2 CCND1 CCND2 CCNDBP1 CCNY CCR2 CCR5 CCR7 CCSER1 CD14 CD163L1 CD164 CD1C CD1D CD1E CD200 CD200R1 CD209 CD24 CD276 CD2AP CD300A CD4 CD52 CD55 CD69 CD74 CD82 CD86 CDC14B CDC42EP5 CDH23 CDK18 CDK20 CDKN1B CDKN1C CDKN2A CDR2L CDS1 CDX2 CEBPA CECR2 CELSR1 CENPN CENPV CEP131 CEP135 CEP68 CEP70 CERK CES3 CETP CFAP161 CFAP36 CFAP410 CFAP73 CFH CHAMP1 CHDH CHEK1 CHI3L1 CHI3L2 CHMP3 CHMP4B CHMP4C CHRAC1 CHRNA7 CHST3 CHST4 CHST7 CIART CIITA CILP2 CITED4 CKAP2 CKB CLC CLCF1 CLCN1 CLCN5 CLCN6 CLDN1 CLDN12 CLDN19 CLEC10A CLEC1A CLEC4A CLEC4D CLEC4G CLEC5A CLEC7A CLIC5 CLIC6 CLK2 CLSPN CLSTN1 CLSTN3 CLTB CLU CMIP CMKLR1 CMTM8 CNDP2 CNIH4 CNKSR3 CNRIP1 CNTNAP2 COBL COCH COL18A1 COL22A1 COL24A1 COL4A1 COL4A2 COL4A4 COL5A3 COL6A1 COL6A2 COL7A1 COL9A2 COLGALT2 COLQ COPS6 COQ10A COQ10B COQ7 CORO2A CPD CPEB1 CPEB4 CPED1 CPM CPNE4 CPPED1 CPSF6 CPT2 CPVL CR1 CR1L CRABP2 CRACDL CREB5 CREBBP CREBL2 CRIM1 CRKL CROCC CRTC3 CSF1R CSF2 CSF2RA CSGALNACT1 CSNK2B CST2 CST3 CST6 CST7 CSTA CSTF1 CSTF2T CTBP2 CTDSP1 CTDSPL CTNNA1 CTNND1 CTSA CTSC CTSV CTSZ CTTN CTTNBP2 CUL7 CUX1 CWF19L1 CXCL12 CXCR1 CXCR2 CXCR5 CXXC5 CYB561 CYB5A CYGB CYP19A1 CYP27B1 CYP2R1 CYP2S1 CYP2U1 CYREN CYSTM1 CYTL1 DAAM1 DAAM2 DAB2IP DACT1 DAPK1 DAZAP2 DBI DBN1 DCAF11 DCAF6 DCAF7 DCANP1 DCHS1 DCLRE1B DCLRE1C DCPS DCSTAMP DCUN1D4 DDAH2 DDIT4 DDO DDX24 DDX27 DDX39A DDX39B DDX51 DEF6 DEGS1 DENND1A DENND2B DENND2D DENND4B DERL3 DEXI DGCR8 DGKD DHDDS DHRS11 DHRS3 DHRS4 DHRS4L2 DHRS9 DIMT1 DIS3L2 DIXDC1 DLD DLG4 DLGAP4 DLL4 DLX4 DMPK DMWD DNAH1 DNAH8 DNAI4 DNAJC5B DNAJC6 DNASE1L3 DNASE2B DNLZ DNM1 DNMT1 DNTTIP1 DOCK1 DOCK11 DOCK2 DOCK3 DOCK6 DOK2 DOK4 DPH5 DPH6 DPM3 DPY19L1 DPYSL2 DRAP1 DRGX DSG2 DSP DTX1 DUOX1 DUOX2 DUOXA1 DUS3L DUSP1 DUSP14 DUSP18 DUSP4 DUSP8 DUT DVL2 DYNC2LI1 DYRK3 E2F3 ECM1 EDA EDN1 EEF1AKMT3 EEF2K EEFSEC EFCAB5 EFHD2 EFR3B EGFL7 EGLN3 EGR1 EI24 EIF2AK3 EIF2B4 EIF3K EIF5 ELMO1 ELOVL7 EMC7 EML4 EMP3 ENC1 ENDOD1 ENDOU ENHO ENO2 ENO3 ENPP2 ENPP4 ENPP6 ENTHD1 ENTREP1 EPB41L1 EPB41L3 EPB41L4A EPDR1 EPHA10 EPHB1 EPHX2 EPS8 ERF ERGIC1 ERLEC1 ERLIN1 ERMP1 ERP29 ERVK3-1 ESAM ESCO2 ETNK2 ETS2 ETV3L ETV6 EVI5 EXOC3 EXOC3L1 EXTL2 EYA3 F13A1 F3 FABP4 FADS1 FAHD1 FAHD2B FAIM FAM110A FAM111B FAM117A FAM124A FAM135B FAM149B1 FAM20A FAM219A FAM241A FAM76A FAM89A FANCC FANCE FAR2 FASTKD5 FBP1 FBXO15 FBXO16 FBXO21 FBXO32 FBXO4 FBXO44 FBXW4 FCER2 FCF1 FCGR1A FCGR2A FCGR2B FCGR2C FCMR FCRL6 FDX1 FERRY3 FES FGD3 FGD5 FGGY FGL2 FH FHL1 FKBPL FLNB FLOT2 FLT1 FMC1-LUC7L2 FMNL1 FMOD FN1 FNDC3A FNDC3B FNDC5 FOLR2 FOSL2 FOXN3 FOXO3 FOXP4 FPR2 FPR3 FRMD3 FRRS1 FSD1L FSTL1 FSTL3 FTO FUT1 FZD2 FZD3 FZD6 G3BP1 GABBR1 GABRA4 GADD45GIP1 GAL GAL3ST4 GALM GALNT11 GALNT12 GALNT2 GALNT6 GAREM2 GAS2L1 GASK1A GATM GBA1 GBP2 GCHFR GCNT1 GEM GFPT2 GFRA2 GGCX GGT1 GGT5 GGTA1 GHITM GIMAP1 GIMAP4 GIMAP7 GINM1 GLDN GLI3 GLIS2 GLP2R GLRX GLRX3 GLUL GM2A GNA11 GNA15 GNAQ GNE GNS GPA33 GPAT2 GPC4 GPD1 GPER1 GPHN GPR141 GPR155 GPR157 GPR162 GPR171 GPR27 GPR35 GPR68 GPRIN3 GPT GPX3 GRAMD1A GRAMD2B GRAMD4 GREM1 GRHL1 GRHL3 GRIN1 GRIN3B GRK5 GRSF1 GSAP GSK3B GSN GSTO1 GTF2E2 GTPBP3 GTSF1 GUCA1A GUCY1B1 GUSB GYPC H1-2 H2AC13 H2AC6 H2BC12 H2BC15 H2BC5 H3C10 H3C4 H3C6 H4C8 H6PD HAAO HACD2 HACD4 HADHA HAUS7 HCAR2 HCAR3 HCK HDAC4 HDAC9 HDDC2 HDDC3 HDGF HDGFL3 HDHD3 HDHD5 HECA HELLS HERC3 HES1 HES2 HES6 HEXA HEXB HGSNAT HHAT HIBADH HIC2 HIP1 HIPK1 HIPK2 HIRA HIRIP3 HIVEP2 HK3 HLA-B HLA-C HLA-DMA HLA-DOA HLA-DPA1 HLA-DPB1 HLA-DQA1 HLA-DQB1 HLA-DRA HLA-DRB1 HLA-DRB5 HM13 HMBOX1 HMG20A HMG20B HMGN3 HMOX1 HNMT HNRNPUL2 HOPX HOXB9 HPGD HPN HR HRH4 HS3ST2 HSD17B10 HSD17B4 HSD3B7 HSDL2 HSF4 HTRA4 HUS1 IARS1 ICA1 ICMT ID2 IDO1 IDO2 IFFO1 IFI16 IFNG IFNGR1 IFNLR1 IFRD1 IGF1 IGF2BP2 IGFBP3 IGFBP4 IGFBP6 IGSF3 IL12A IL12B IL15 IL15RA IL16 IL1R1 IL1R2 IL23A IL27RA IL3RA IL40 IL6R ILF3 INAVA INPP4B INPP5D INPP5F INPP5J INSM1 INTS6L INTS9 IPCEF1 IRF2 ISL2 ISLR ISYNA1 ITFG1 ITFG2 ITGA10 ITGA11 ITGA3 ITGA6 ITGAE ITGB3 ITGB7 ITGB8 ITIH1 ITPRIP ITPRIPL1 IZUMO4 JAK1 JAK3 JAML JUP KANK3 KAT2B KAT6A KAT7 KAT8 KBTBD6 KBTBD7 KCNE3 KCNJ2 KCNQ4 KCTD17 KCTD9 KDM3B KDM5B KDM7A KIAA1143 KIAA1191 KIAA1217 KIAA1328 KIF13B KIF21A KIF2A KIF2C KIF3A KIF3B KIF3C KIFC2 KIR2DL4 KITLG KLF11 KLF13 KLHL12 KLHL22 KLHL6 KLK4 KMT2E KNDC1 KRT79 KYAT1 L3MBTL2 L3MBTL4 LACC1 LAMA3 LAMB1 LAMB2 LAMC1 LAMC2 LAMP1 LAMTOR4 LAP3 LASP1 LDB1 LDHB LDLRAD4 LDLRAP1 LGALSL LGMN LHFPL6 LIF LILRA1 LILRA2 LILRB2 LILRB5 LIMCH1 LIMD2 LIMK2 LIN52 LINGO1 LINS1 LIPG LIX1L LMAN1 LMBRD1 LMNA LMNTD2 LMTK1 LONRF3 LPAR2 LPAR3 LPAR5 LPAR6 LPCAT3 LPL LRCH1 LRFN1 LRG1 LRP5 LRRC28 LRRC37A3 LRRC37B LRRC61 LRRC75A LRRC8A LRRC8C LRRFIP2 LSM14B LSM7 LST1 LTB LY6G5B LY75 LYNX1 LYRM7 LYSMD1 MACC1 MAD1L1 MAD2L2 MAF MAFA MAFF MAMDC4 MAML3 MAN2A2 MAN2B2 MANEAL MAP1LC3A MAP1LC3B MAP1LC3B2 MAP2K7 MAP3K2 MAP3K7CL MAP4K1 MAP4K3 MAP4K5 MAPK13 MAPKAPK2 MAPKAPK5 MAPKBP1 MARCHF1 MARCHF9 MAST4 MATCAP1 MAZ MB21D2 MBTD1 MCFD2 MCTP2 MCUR1 MDC1 MDFIC MDGA1 MDH1 MDM4 ME1 MEAK7 MECR MED20 MED26 MEGF6 MEIS1 MELTF MESD MET METTL1 METTL9 MEX3B MFGE8 MFHAS1 MFNG MFSD12 MFSD2A MGAT3 MGAT4A MGLL MICA MICAL2 MICAL3 MICALL1 MID2 MIMS2 MIPEP MKKS MKNK1 MLH1 MLH3 MLLT11 MLLT6 MLXIPL MMD MME MMP16 MMP2 MMP25 MMP7 MMP8 MMP9 MOB3B MOB3C MORC2 MORN4 MOSPD1 MPC1 MPC2 MPEG1 MPLKIP MPP7 MPPED2 MRAS MREG MRGPRF MRI1 MRPL50 MRPS15 MS4A4A MS4A4E MS4A6A MSANTD1 MSL2 MSL3 MSR1 MSRB1 MST1R MT1E MT1F MT1G MT1M MT1X MT2A MTA3 MTARC1 MTCL2 MTFR1 MTHFS MTMR14 MTO1 MTPN MTUS1 MTX1 MUCL1 MVB12B MVD MXI1 MXRA7 MYB MYCL MYDGF MYEF2 MYH10 MYL6B MYL9 MYLIP MYLK3 MYO10 MYO15A MYO1G MYO6 MYO7B MYOF MYOZ1 MYRF MYZAP N4BP2L1 NAA25 NAAA NAIP NANS NAV1 NAV2 NBEAL2 NBL1 NCAPD2 NCEH1 NCK2 NCKAP1 NCKAP5 NCKIPSD NDE1 NDRG2 NDST2 NDUFA12 NDUFB3 NDUFS5 NEB NEDD4L NEFH NEIL1 NEK6 NELFE NEO1 NEXMIF NFATC2 NFE2L3 NFIA NFIC NFIX NFXL1 NHERF2 NHLRC3 NICN1 NIM1K NINJ1 NIPAL1 NIPAL3 NISCH NKX3-1 NMB NME8 NMNAT3 NOD1 NOD2 NOL3 NOMO1 NOMO2 NOTCH1 NPM3 NPW NRBP1 NRF1 NRG2 NRG4 NRM NRP1 NRP2 NSD2 NSF NSMCE1 NSMF NSUN4 NSUN6 NT5DC1 NTN1 NTRK2 NUAK2 NUDT1 NUDT10 NUDT3 NUDT4 NUP153 NUP210 NUP35 NUP85 NUP93 NXF3 NXPE3 OAZ3 OCRL OGT OLFM2 OLFML2B OLFML3 OLR1 OPA3 OPHN1 OPTN ORAI1 ORC6 OSBPL2 OSBPL3 OSBPL5 OSBPL6 OSBPL9 OTULINL OVOL1 OXER1 OXTR P2RY14 P2RY6 P3H1 P3H2 P3H3 P4HTM PACS1 PAK1 PALD1 PALLD PAM PAPLN PAPSS1 PAQR4 PAQR7 PAQR8 PARD6B PARL PARP11 PATL1 PATL2 PATZ1 PBX1 PBX2 PBX4 PC PCCA PCDHGA10 PCDHGC3 PCGF2 PCNT PCNX2 PDCD1LG2 PDE1B PDE4A PDE4D PDE6B PDE6G PDE7A PDE8A PDGFA PDGFRA PDHX PDLIM2 PDP1 PDX1 PDZRN4 PEAK1 PECR PEG10 PEPD PER1 PERP PEX19 PFKM PGF PGM2 PGM5 PHF14 PHF2 PHF8 PHKA1 PHLDA1 PHLDA3 PHLPP2 PHYHD1 PI3 PI4K2A PI4KB PIGB PIGK PIK3C2B PIK3R3 PIM1 PIM2 PINLYP PIP4K2C PIP4P2 PITPNM2 PKD1L1 PKIB PKIG PLAAT3 PLAAT4 PLAC8 PLAU PLCG1 PLD4 PLEK PLEK2 PLEKHG1 PLEKHG3 PLEKHG5 PLIN4 PLK3 PLPBP PLPP1 PLTP PLXNA1 PLXNB2 PMEPA1 PMPCB PNPLA3 PNPLA4 PODXL POFUT1 POFUT4 POGZ POLA2 POLE POLR2H POMGNT1 POP5 POU2F2 POU6F1 PPARG PPFIA3 PPIC PPIL2 PPM1D PPM1F PPM1N PPP2R1B PPP2R3A PPP2R5B PPP3CA PPRC1 PPTC7 PQBP1 PRDM1 PRDM4 PRDM8 PREX2 PRKAA1 PRKACA PRKCA PRKD1 PRKD3 PRKRA PROC PROS1 PRPF19 PRPF38A PRR11 PRR5L PRRG2 PRRX1 PRSS22 PRUNE1 PRXL2A PRXL2C PSMD12 PTAFR PTBP2 PTCH2 PTCRA PTGES PTGES3 PTGR1 PTK2 PTK2B PTPN1 PTPN12 PTPN13 PTPRA PTPRC PTPRE PTPRG PTPRM PTPRU PUM2 PXDC1 PXK PXMP4 QPRT R3HCC1 RAB11FIP4 RAB1A RAB39A RAB3B RAB3IL1 RAB5A RABEPK RABL3 RAD51AP1 RADIL RAG1 RAI14 RALGAPA2 RAMP1 RAMP2 RANGRF RAP1GDS1 RAP2C RAPGEF1 RAPGEF3 RAPH1 RASAL1 RASGRP4 RASL10A RASL11A RB1 RBFOX2 RBM11 RBM15 RBM15B RBM33 RBM38 RBMS2 RCBTB2 RCC2 RCCD1 RCL1 RCN1 RCN3 RCOR3 RCSD1 RDX RELL2 REM1 REPS2 RETREG1 RGL1 RGL3 RGS1 RGS10 RGS12 RGS18 RGS3 RGS9 RHOBTB2 RHOU RHPN1 RIC1 RINL RMC1 RMDN2 RMDN3 RNASE1 RNASE4 RNASEH1 RNASEL RND3 RNF11 RNF121 RNF144B RNF166 RNF169 RNF207 RNF24 RNF38 RNF41 RNMT ROR1 RPL21 RPP14 RPP25 RPP30 RPRD1A RPS13 RPS6KA1 RPS6KA3 RRAGD RRP1B RRP8 RTEL1 RTL5 RTN1 RTN2 RTN3 RTN4 RUFY1 RUFY4 RWDD2A RXRA S100A13 S100A16 S100B S1PR1 S1PR2 SACK1G SAMD1 SAMM50 SART1 SAV1 SCARA3 SCARB1 SCARF1 SCCPDH SCD5 SCG3 SCIMP SCIN SCN11A SCN1B SCN3A SCN9A SCO2 SCPEP1 SCRN1 SCUBE1 SCUBE2 SCUBE3 SDC1 SDHA SDHAF1 SDK1 SDSL SEC14L5 SEC24A SEC61B SECISBP2L SEL1L SEL1L3 SELENON SELENOP SEMA3A SEMA3C SEMA3F SEMA4A SEMA4C SEMA6A SEMG1 SEMG2 SEPTIN11 SERP1 SERPINB1 SERPINB7 SERPINE1 SERPINE2 SERPINF1 SETBP1 SETD5 SETDB1 SETMAR SFRP4 SFXN1 SGPL1 SGSM2 SH2D3A SH3BGRL2 SH3BP2 SH3BP4 SH3PXD2A SH3PXD2B SH3TC1 SHANK3 SHISAL1 SHROOM2 SIAE SIGLEC10 SIL1 SIM2 SIPA1L3 SIRPB1 SIRPD SIT1 SIX1 SIX5 SKA2 SKI SKIC8 SLAMF8 SLAMF9 SLC12A9 SLC1A2 SLC1A4 SLC1A5 SLC22A23 SLC25A4 SLC25A48 SLC2A13 SLC2A3 SLC2A5 SLC30A3 SLC35A4 SLC35A5 SLC35D4 SLC35G1 SLC37A1 SLC39A11 SLC39A6 SLC39A9 SLC40A1 SLC41A1 SLC43A2 SLC44A2 SLC45A1 SLC45A3 SLC46A3 SLC4A8 SLC51B SLC5A6 SLC67A2 SLC6A12 SLC71A2 SLC7A11 SLC7A2 SLC8A1 SLC9A2 SLC9B2 SLCO2B1 SLCO4C1 SLITRK4 SLPI SMAD3 SMAD7 SMARCD2 SMG7 SMG9 SMIM10 SMIM13 SMIM14 SMOX SMPD1 SMPD3 SMURF2 SMYD2 SNAP23 SNN SNRNP40 SNRPF SNTB1 SNU13 SNX19 SNX20 SNX25 SNX29 SNX3 SNX8 SORBS1 SORBS3 SORT1 SOX4 SOX5 SPAG9 SPARC SPATA18 SPATS2 SPECC1 SPEF2 SPG21 SPHK1 SPIN2B SPINT1 SPIRE2 SPMIP4 SPOCD1 SPOCK1 SPON2 SPP1 SPRED1 SPRY2 SPSB1 SPTAN1 SPTBN1 SRCIN1 SRFBP1 SRGN SRI SRPRA SSBP2 SSBP3 SSPN SSRP1 ST13 ST14 ST3GAL1 ST3GAL2 ST3GAL6 ST6GALNAC4 ST6GALNAC6 ST8SIA1 ST8SIA4 STAB1 STAC STARD10 STEAP4 STK11IP STK26 STK32C STK38 STK4 STMN1 STMN3 STPG1 STRIP2 STX18 STX1B STYX SUCNR1 SULF2 SUPT6H SVIL SYNGR1 SYNJ2 SYNM SYNPO SYP SYT6 TAB2 TAF1 TAF1L TAF3 TAF4B TAGLN2 TAMALIN TANGO6 TASL TATDN3 TBC1D1 TBC1D10A TBC1D10C TBC1D14 TBC1D2B TBC1D4 TBC1D5 TBC1D8 TBC1D9 TBCEL TBL1X TBL2 TBX21 TCEAL8 TCEAL9 TCF4 TCHH TCN2 TCTA TCTN2 TDRD9 TDRKH TENT5A TET2 TET3 TEX10 TEX2 TEX30 TFAP2C TFE3 TFPI2 TFRC TG TGFB1I1 TGFBI TGM1 TGM2 THBS3 THEM4 THOC6 TIAM2 TIE1 TIFAB TIGAR TIMELESS TIMM44 TIMP1 TIMP4 TIPE3 TJP1 TJP3 TK2 TLCD2 TLE1 TLN2 TLNRD1 TLR2 TLR6 TM2D2 TMC6 TMC8 TMED3 TMED4 TMEM114 TMEM117 TMEM130 TMEM135 TMEM139 TMEM144 TMEM150B TMEM150C TMEM200A TMEM216 TMEM218 TMEM229B TMEM236 TMEM248 TMEM254 TMEM255B TMEM266 TMEM38B TMEM39A TMEM39B TMEM45B TMEM47 TMEM53 TMEM63A TMEM71 TMEM91 TMOD1 TMT1A TMT1B TMTC2 TNFAIP1 TNFRSF18 TNFRSF1A TNFRSF21 TNFRSF4 TNFSF15 TNFSF18 TNFSF4 TNFSF9 TNN TOGARAM2 TOPORS TOR1A TP53 TPM1 TPM2 TPST1 TRA2B TRAF3 TRAF3IP2 TRAM2 TREM1 TREM2 TREML1 TRIM10 TRIM15 TRIM21 TRIM27 TRIM3 TRIM52 TRIM54 TRIM58 TRIM6 TRIO TRIP10 TRIP6 TRIQK TRPA1 TRPM4 TRPS1 TSC22D1 TSEN15 TSFM TSHZ3 TSKS TSPAN11 TSPAN12 TSPAN13 TSPAN15 TSPAN17 TSPAN3 TSPAN7 TTC28 TTC39A TTC8 TUBB3 TUFT1 TXLNB TXNDC11 TXNDC16 TYW1 UBAC1 UBB UBE2G1 UBP1 UBXN2A UBXN2B UCHL1 UCP2 UCP3 UFD1 UFSP2 ULK2 UNC5B UNC5C UNG UPB1 UPP1 UQCC3 UQCC6 UROD USP11 USP19 USP2 USP24 USP35 USP39 USP49 USP6NL USP9X USPL1 VASH1 VASP VAT1L VCAM1 VCF2 VDR VEGFA VENTX VHL VIM VKORC1L1 VMA22 VMO1 VNN2 VPS37A VPS45 VSIR VSTM2L VSTM4 VSX2 VWA5A VWA7 VWCE WAS WDFY2 WDR33 WDR70 WDR74 WDR81 WDR89 WDR91 WEE1 WFDC1 WHRN WSCD2 WWC3 WWTR1 XKR3 XKR4 XPA XPNPEP2 XPO6 XPO7 XYLT2 YBX3 YRDC YWHAQ YY1 ZBED1 ZBED5 ZBTB3 ZBTB40 ZBTB43 ZBTB46 ZBTB48 ZC3H18 ZCCHC24 ZCCHC7 ZDHHC1 ZDHHC18 ZDHHC19 ZDHHC3 ZDHHC9 ZEB2 ZFAND2A ZFAND2B ZFAND4 ZFP14 ZFP28 ZFP3 ZFTA ZFYVE21 ZIK1 ZKSCAN4 ZMIZ1 ZMIZ2 ZMYM3 ZNF100 ZNF121 ZNF16 ZNF184 ZNF2 ZNF211 ZNF217 ZNF227 ZNF26 ZNF264 ZNF274 ZNF284 ZNF304 ZNF317 ZNF331 ZNF333 ZNF334 ZNF347 ZNF354A ZNF354B ZNF382 ZNF383 ZNF417 ZNF418 ZNF428 ZNF432 ZNF467 ZNF473 ZNF48 ZNF507 ZNF512 ZNF516 ZNF521 ZNF529 ZNF549 ZNF551 ZNF555 ZNF559 ZNF562 ZNF569 ZNF570 ZNF585A ZNF585B ZNF606 ZNF624 ZNF641 ZNF652 ZNF671 ZNF672 ZNF692 ZNF699 ZNF701 ZNF704 ZNF705A ZNF71 ZNF710 ZNF736 ZNF738 ZNF746 ZNF792 ZNF8 ZNF800 ZNF891 ZSCAN16 ZSCAN18 ZSCAN22 ZSCAN25 ZSWIM5
Column: Table_3.XLSX-Stimulation_CXCL4-moDC_vs_moDC-external_gene_name
Caption: Click here for additional data file

Paper: PMC7527415 (part 1 of 2)
